Paper: PMC5349571
Source: Rummagene, which extracts columns of genes from supplementary tables. Genes are given as human symbols even where the study used another organism, and not in the table's order.

Column: srep41623-s2.xls-Supp_Table_1-_human_primers-Supplementary_Table_1_List_of_human_primers_used_in_the_study
Caption: Supplementary Tables
Genes (11): IL1B IRF1 TOLLIP MAVS STAT1 TIRAP TNF IFNA1 TRAF6 GAPDH CCL3
